Paper: PMC10296523
Source: Rummagene, which extracts columns of genes from supplementary tables. Genes are given as human symbols even where the study used another organism, and not in the table's order.

Column: biosensors-13-00632.pdf-13-Unnamed_0
Genes (7): TNNT2 LCN2 MMP9 TNNI3 IL6 AVP MMP2
